Source: Rummagene, which extracts columns of genes from supplementary tables. Genes are given as human symbols even where the study used another organism, and not in the table's order.

Genes (12): FLG IL22 IL32 KRT1 KRT10 S100A12 S100A7 S100A8 S100A9 S100P SERPINB1 SERPINB4
Column: jamadermatol-e241464-s001.pdf-5-Unnamed_0

Genes (8): IFNB1 IL10 IL11 IL15 IL6 IL9 LIF OSM
Column: jamadermatol-e241464-s001.pdf-5-Unnamed_1

Paper: PMC11154357
